Paper: PMC12206383
Gene lists read by software from the paper's tables and supplementary files (Rummagene). Names were converted to human gene symbols, whatever the organism studied; row order is not kept.

Column: CCS3-19-e70027.nxml-TABLE_1-Unnamed_0
Genes (8): ACSL4, ATG14, FTH1, NSD1, KLF9, GAPDH, GPX4, SLC7A11
